Paper: PMC5830331 (part 3 of 3)
Source: Rummagene, which extracts columns of genes from supplementary tables. Genes are given as human symbols even where the study used another organism, and not in the table's order.

Column: 13073_2018_520_MOESM2_ESM.xlsx-Table_S21-Supplemental_Table_S21_Genes_included_in_Cox2_regulation_pathway_see_Table_S11
Caption: pathways of interest were obtained from the Network Data Exchange [44, 45] downloaded on **2**  Supplemental Tables: Additional file 2 contains Supplemental Tables S1-S21. (XLSX 4872 kb)
Genes (87): PRKACG PLCG1 PLCH2 KRAS PRKAR1B MAP3K5 ECSIT MAP2K3 MAP2K7 PLCE1 PAK6 PAK3 RAC1 CEBPE HRAS CREB1 CEBPG CDK7 TRAF6 ZHX2 IKBKB PLCD3 NFKBIA RIPK1 MAP3K3 JUN PRKACB PLCB4 TRADD IRAK4 PLCB3 MAP2K2 PLCB2 PLCD4 TICAM1 PRKAR2B PLCXD2 MAPK1 PAK4 RAF1 MAP2K6 PRKAR1A MAP3K14 MAP3K7 MAPK3 IRAK2 MAPK14 USF1 TRAM1 PLCZ1 PRKACA CREBBP TRAF2 ARHGEF7 PLCL1 PAK1 NRAS PLCB1 CEBPA MAP2K1 CAMK2A PLCG2 IRAK1 SRC PLCL2 HSPG2 MAP3K2 BATF PLCH1 MYD88 PAK5 TBK1 MAP2K4 CEBPB CEBPD CEBPZ PAK2 PIK3CA PLCD1 PLCXD1 PRKAR2A TRAP MAP3K1 MAPK8 NFKB1 PLCXD3 IRAK3
